Paper: PMC12790588 (part 2 of 3)
Gene lists read by software from the paper's tables and supplementary files (Rummagene). Names were converted to human gene symbols, whatever the organism studied; row order is not kept.

Column: mmc2.xlsx-Brain_Amygdala-gene_name; mmc3.xlsx-Brain_Amygdala-gene_name
Genes (2290): TOGARAM2 DNAJC15 EXOSC6 NCAPG2 ZGLP1 TMTC4 ABHD12 CRLF1 ARFGAP3 DLD SLC25A26 DOK6 SERHL2 NME7 C11orf42 ECI2 PHC1 FUS SLC25A34 OPN4 FAM131C NADK2 COPA FTCDNL1 DHDDS NLRC4 HES6 KYAT3 NPPA PXMP2 BMP2K LY6G5C PPIE TIGD6 GPATCH1 GAA KCNS2 VASN MRPS18A SLC4A11 NCOR2 CCNI2 SAR1A EVI5L MYLIP TPM2 ANO5 ANO7 NAGK NUPR2 MED20 STMN4 STX19 SKA2 TBL1XR1 SLC25A45 VWA5B2 ATOSA PHYHD1 SPPL2A LSMEM2 TTC12 C20orf203 AGAP4 ANXA5 ACCS ECD ZNF664 EXD3 KCNN3 XPO1 POLE2 ZKSCAN1 SPTBN4 ZNF676 CRYL1 DEPDC4 PILRA HLA-DOB CABCOCO1 DBI SHH KHDC3L DIS3L FN3KRP FMNL1 SUGCT TP53RK CA12 C14orf180 DCTN3 LRP1B TRIP11 CNNM4 JPT1 TRPT1 PEAK1 PAX8 LY6G5B CRCP FXYD2 TTC19 PACC1 KRABD5 POLDIP2 ATG9A ZNF17 ZNF837 DQX1 PDE8A MIMS2 AKAP3 LRIT2 PPIL2 MUC6 MPV17L2 NPHP3 BHLHA15 TRIM72 HNRNPA1L2 SLCO4A1 C1orf159 GPIHBP1 RAD23B CDRT4 FLT3 LARS1 TMEM80 GGCX MAVS TRIM29 D2HGDH TMED6 C10orf67 SNX14 PIGF MCFD2 LDLRAP1 PHACTR4 NDUFS1 FBLL1 CDK5RAP3 CENPH DCHS2 PRSS36 CDS2 TTC23 LOXL2 ZNF786 QPRT RARG RPH3AL KPNA2 ZNF749 SCRN3 DYNLT2 PCARE GSTM4 SYCE3 TRMT61B NPC1 MRPL23 GTF2A1L RRP7A PTPN13 PROM2 BCL2 SAMD15 MSH3 CES1 HSPA13 LAP3 KYAT1 NMRK1 DBF4B SMDT1 AP3S2 MYADML2 FAM149A ANLN RDH5 ETFDH STEAP2 EPHX1 ARFIP1 TBC1D9B CEP85 ZDHHC11 TMEM51 U2AF1L4 NUDT12 SRL RAET1G RPL9 TVP23B PI4K2B SRPK1 CCDC163 FAM131A CLBA1 MRTO4 PDE6H SULT1C4 CLDN15 DHFR IL32 TAL1 FRMD8 PCDH18 DHX30 WBP2NL SLC35E3 RNF212 DHRS1 SLC40A1 ALDOC MRPL39 SEMA3C TULP3 HTR3A ZNF195 UROS SULT1A2 ARL17B DNAJC3 LPAR2 PACRGL LYRM9 GUCA1B RTCA FBXO36 CFAP77 PICK1 DPM2 GSAP NTAQ1 DDX43 SH2D6 NKAIN1 TIMM13 C11orf24 ANKRD30BL COX11 EPN2 TMEM171 ZNF556 ZNF697 PIGO CCDC78 ACTMAP ARMC1 TMA7 ZNF468 PLA2G12A NSA2 RNF39 ANKMY1 MTG2 PRR15 PTGDR2 TIMP4 LPIN1 FLACC1 B3GALT6 MYO19 RHD TAS2R14 IP6K2 ORC1 FFAR1 SLC12A4 DDX31 GEN1 CDH8 RLBP1 TPMT BLNK PEX10 USP39 DNAH7 HHATL ZNF419 PWWP2B ACOT4 CRTAP IL17RA ZNF680 SNORC ZNF333 NBPF1 LY75 MYOM2 CNTN4 FARP2 FES NPRL3 CENPV RAP1A ZNF554 WDR11 SLC9A3 GSTM5 CSGALNACT2 ZNF396 VPS37D HLTF PIGC ZIK1 PABPC1 ZNF454 GNB1L BCL6 MARCHF7 IGDCC3 ZP3 KRT81 FDXACB1 TDRD6 MEIS1 ZNF517 FLT3LG CCDC171 AP5Z1 DGCR2 ZCCHC17 PPARA DRD4 HLA-A MMRN1 PCBP3 PJA2 YBEY POLR2I MYOZ2 PUSL1 CERS1 MMP24OS SLC30A9 SMC2 DDX51 SLC25A3 GABRG3 SLC2A8 ZNF507 PSCA COMP PPP2CA AGFG1 DNAJC25 VPS37A SURF1 PPFIA1 LRRC37A SNX19 PCM1 KIF25 SRD5A3 ZNF480 PCDHB8 GPNMB GINM1 DRC8 SUCLA2 BOC TLCD5 PCDHGB2 TIMM23B NPEPPS MUL1 CGGBP1 MS4A8 AQP5 MASTL QTGAL MOB3B CMYA5 C1orf174 INTS1 THOC3 NUDT18 GGH MTUS1 MYO18A LYSMD4 PDZK1IP1 ZDHHC24 RPS24 TEX14 CWF19L1 FCGBP WWOX ADARB2 SFXN4 TYW1B EAF2 MMS22L SCART1 HAUS1 LCNL1 ABI3BP AIRE STAG3 PIEZO1 WDR97 NDUFAF1 DHRS12 IL10RB LRRC1 CAST SLC1A7 MT1A WASF2 LIPT1 MYO15A PPIL3 SCRN2 GSTM1 CDK10 SLC16A8 CNGA1 HELB SYT15 RNF175 CHRM5 GJA9 ZXDC DRICH1 TWSG1 ZBTB18 ATAD3B MANSC1 TFEC CCDC8 VARS2 KCNJ6 TOPORS MAPK12 LCN9 ANKRD65 LDLRAD2 SUPT3H DCT BAK1 CLINT1 WDR6 NARS2 THNSL2 TCFL5 HPS1 HSD17B12 AAMDC STEAP1B ZBED3 RABL2A UTS2B NIPA1 GLTP ANK1 RBM6 TNS2 ANKRD9 POMZP3 XRRA1 ALAD YEATS4 ANKRD30B IRX6 RBL2 GORASP2 AQP11 TRPV3 ZSCAN18 PLGRKT PPP2R3C SACK1E RASD2 LCN12 MZT2A ZNF208 UFSP2 ZNF117 PRKD3 LAMC2 RRP15 ZNF257 PIDD1 C8orf58 LRP4 HLA-DRB5 CHRNA5 PDS5A ESRRA SPTBN1 HEATR6 C1QL4 NUP88 SIGLEC12 AGAP9 PHB1 CCDC106 GGT7 SDHAF4 CPNE1 GSDMD BARD1 TECTB ASPA KCNN4 BBX LCMT2 SIRPB1 GPRIN2 SLPI ANKRD2 ZGRF1 ZFR2 RNF112 TCEA3 DDHD1 HBG1 PIGB PLCG2 TTLL12 MGARP MIPEP RPA2 ERLIN1 OXTR HIBCH CARD19 HEATR3 NLRP2 SNAI3 ZBED5 ZNF514 ZNF575 OGFR SNRPF COG6 MCM8 RNF180 SIRAL2 CCDC154 EYA3 ACAP2 TAPBP EBF3 MESD GAL LRPPRC SLC25A16 ATAD5 METTL16 FASTKD1 PLEKHH2 LGALS9 C22orf39 CRLF3 DDX4 MEOX2 SNAP47 AHCTF1 ATXN7L3 TYW5 JMJD8 NPHP4 LAMTOR4 CCDC127 PITPNM2 SLC71A2 NOXA1 MED28 OR3A2 CAB39L RAD52 CCDC174 PIGX PARP9 ACAP1 GNAZ GATC SIGLEC14 TNNI3 ZNF302 UBE2E3 CRISPLD1 RPS23 PCDHB7 CCR6 IFT70A KLHL1 LDHAL6A IGFBP7 ZNF718 APRT MAN1B1 GTF2H1 CCBE1 CACFD1 RGR PSAP CRIPT RCBTB1 PAK4 SERPINC1 FKBP11 MYBPC3 NIBAN2 KIF3B LGALS2 RBM18 UBE2U GIPC2 ERICH2 IBSP MPPE1 TIA1 ERCC5 SELENOO RIDA NPIPA1 ARF4 RPL31 SPC24 AKR1C1 PGBDF MTRR TMEM50B ATG10 CFAP74 TDRD9 ZNF660 SRP72 EXOSC3 RNF8 ATF6B YAP1 STK31 NUTM2E CDK4 TLCD4 GSTP1 PRKD2 FXR2 TMEM132A CHST10 PRPF4 GPT FAM153A CPSF1 SEC22C CIAO2A TTC27 ZNF232 SNRPC SETD4 UNC119 ARHGEF7 SNX15 LIAT1 ANKRD36B IFT122 IGFBPL1 ADAM12 ZMYND10 LAPTM4B IFT27 CPVL ENO3 AARS2 MET SULT2B1 PIBF1 TULP1 BBS9 RAMP2 IL12A SBSPON POLR3H ASNSD1 NAT14 TEX261 SEC11A PNMA8A ALKBH1 GOLGA6L4 ZNF264 FOLH1 CKMT1A EFR3A SPRED2 HLA-DQB1 ATP5MJ AK9 MGST2 RRM1 NDUFA9 ZBTB14 PSMB5 FAM162B PPIL6 SNX30 HAX1 FBF1 TPRG1L IL11RA BET1L SGCA RPL22L1 CDK20 HLA-G SUOX ACY3 MSL1 LYRM2 SYNRG TMEM98 NF1 COL5A3 TPGS1 GET1 GREM1 RPAP1 ZKSCAN8 RAC1 SLFN5 RNF146 AIRIM SLC25A41 PLAC9 NUDT14 ORMDL1 RCCD1 RPL12 WIPF1 POLR2C EPSTI1 ZNF23 NOL10 TARS3 RFT1 AMBP APOBEC3G ZNF266 PRH1 KLRG1 SLC12A8 MYH11 ZNF273 MED22 UQCC2 UTP4 MAIP1 HIGD1A ETV3L RBM19 CENPX FAM228B FAM13A ITGA8 KCNMA1 DOLK MPI CKAP2 PPP4R4 FAS RANBP1 CD6 NUP50 CCDC149 ECHDC3 FAM110D EXOG CLXN ERV3-1 PLEC NUDT2 VWDE RAB27A MLYCD CDC25B TLCD3A NPIPB7 SERINC1 CFDP1 CAMK2B ZNF322 DSTYK NELFCD TUBG2 PLXDC1 ASPG CFAP276 KCNMB3 GSTM2 STON2 CNDP2 ERC2 NSUN6 STIMATE NDUFA6 XKR9 GINS1 MAEA LIG1 THSD1 WFIKKN1 FLVCR1 SMTNL1 FOXN2 CPEB2 ATP5MC2 ZNF561 MRPL35 PWP2 IVD SEC61A1 MRS2 DHCR24 FCGRT IQCB1 MAN2C1 KLHL14 NPY2R ANXA9 VWA5A SRR MCCC1 GTF2I HPR CELF6 ZNF717 ZNF528 SLC1A6 RIN1 REX1BD HAS3 AK8 EIF3A SLF1 CENPP ZNF202 EBF4 KIAA1586 ZNF25 CAT TRPM4 MPPED1 TCF19 CFAP46 SNAP29 NADSYN1 ITIH4 ZNF727 KRR1 IFITM3 ACOT1 PRB2 MMUT ZNF501 MFSD12 ZNF33B VMA12 HLA-DQB2 REPIN1 TELO2 RPS9 RHCE EEA1 ASIC3 EIF2B3 CSDC2 MGRN1 ATP6V1B1 BIK DDX42 NEURL1 TDRD5 FAM20B IQGAP1 MDFI NPIPB2 AQP7 BICC1 SPTLC3 FABP1 MAP6D1 ZNF460 MED17 PASK BLTP3A ACTR10 SVBP CMKLR1 DISP2 SPTBN5 NDE1 CCDC77 MAMSTR GIGYF1 RAB6C C4A SLC2A12 RFWD3 ZNF282 MCM9 ZNRF3 LONP1 TIPIN HMG20A RECQL5 NAAA C1GALT1 CLECL1 FAAP20 ZNF181 NAXE PRCC CATSPERZ MAP1LC3A GOLGA7B NPIPB9 ENDOG EIF3CL KRI1 DECR2 MARCHF8 ATAD3C FAM47E YBX2 TEX9 ZRANB2 BLTP1 RSRC1 PAQR4 ASF1B KIF21B ASB8 PRR4 C2CD4D PLA2G4C ODF2L ARHGEF16 GDF11 CENPQ GNMT MXRA7 SMIM8 ZNF143 AANAT ZNF107 GCAT GLIPR1L2 IRAK1BP1 SMIM26 FAIM S100A13 EEF1AKMT2 VSX1 DMAC2 CDCA3 MYO15B TIMM44 MAEL LY6K TMEM8B NAA60 THAP5 RSL24D1 DHRS11 NBN TXNL4B BLMH ENPP5 GALNT2 SLC22A31 RIPPLY2 CEBPZOS SPIRE2 STIP1 SNX16 PARVA CCDC190 ACP3 CHURC1 SNX31 PIGZ CSAD PCMTD2 ACP5 MTG1 KCTD7 FOXRED1 CAPN10 HLCS MBD3 CCZ1 UPK3BL1 FRS3 SOX5 CD151 MRPL34 SLC35B1 BTNL8 LETMD1 CDON REEP2 MGAM PDZD8 FCGR3B CREG1 LACTB NLRC3 E2F5 MGMT PTPRN2 HAGH GPR108 IL18BP ZMAT3 ZNF584 SCRG1 DUOX1 FMN1 KLHDC1 ATP6V1C1 CD5 ZNF503 SH3BGRL2 OPLAH TMEM229A ARSB TNFSF12 ZNF589 PDCD7 PITRM1 TUBA1C CLDN9 RBM39 CHRNE MFAP2 PLIN2 PGM2 ARNT ADAMTS14 GFER WFIKKN2 ATG14 NME2 TAMM41 CEP89 EME2 ZNF726 PTK2 PGD SEC14L4 NBPF10 RPS14 CILK1 SLC22A1 SCN7A GRAMD1B MT1E F2RL1 TOMM7 SEMA4D SPOCK3 TTF2 NSG1 PMS2 USP36 TRIM65 TAF4B PBLD NECTIN3 ASAH2B ACACA ARHGEF26 VPS8 TATDN2 TENT5B OGFOD3 TTC32 FMC1 TMEM72 TMEM216 NR1H3 VPREB3 RESP18 SEPTIN1 ASAH2 PEPD IRAG1 HKDC1 FAH TIMM10 LY6E SHISA4 MST1 ANKRD23 CCDC71 GOLGA8M KCNA1 NUP133 SH2D7 MSRA KCTD21 ADAM15 SLC35E2B TBC1D7 APOL4 SERF1B FLYWCH1 L3MBTL3 P2RY13 ITGB3BP SYS1 LTBR POLA2 ANKRD66 WDR5B PNRC1 UCK1 MARCKSL1 ZNF213 AMOTL1 CHL1 PIGN GNPDA2 MSH4 RASA4 SPG7 CLEC18A KPNA6 ZKSCAN3 IL18R1 ZFP1 DPP10 STRC B4GALT7 H3-3A FAM229B UBE2G2 RHPN2 KLHL12 ENPP6 CCNB1IP1 SSTR2 DNLZ UMPS NDFIP2 CBL SLC25A51 DES ZNF582 ZNF223 PDHB ABCC12 PPP5C SULT1C2 PGGHG ARMC10 ZNF432 ADA MMD EEF2 RAI14 ALDH16A1 KIAA0319L HEMK2 ZNF549 APIP RAB27B ALDH8A1 PADI4 PPT1 MYRFL SNRNP27 P4HTM CBR1 IFT38 SMC6 SLC26A5 GMPS LNP1 ANKRD18A THBS2 KLK10 ZDHHC11B SKIC2 ANXA11 ARHGEF39 NAGA ZNF626 GRAP2 AHI1 WASHC2C CAPN9 CAMLG HLA-B SP140L BZW2 WDR3 ZNF160 USO1 ADCY8 DPY19L2 TBC1D2 AMER3 SIRPB2 TBC1D26 THEM6 CCL4L2 LHX2 SETD9 GLCE KCNS3 CNTNAP3B NUP107 TUT4 ARMH4 KHDC1L APC2 TYSND1 ALOX15 SPG21 NME1 DDX6 PPP6R2 TNFRSF14 MKKS TRAPPC2B CYP2D6 RGL1 ENTPD4 GLRB SPINK9 CENPC METTL8 CCDC82 TRAF1 SH2B2 TSEN15 SYT14 NUTM2D COMMD2 CYB561 NUP85 TMEM17 SUZ12 QRFP AP2S1 CSGALNACT1 CEP192 LBR ZNF850 DTD1 ODAPH TXNRD3 GOLGA6L10 RUVBL2 OTUD7A MCUR1 ZNF488 YIF1B MICA CCDC62 UCHL3 SHMT1 ZNF184 DDTL ZCCHC8 RNF4 STAP2 MRM1 RNASEH2B EVPL CHKB BNIP3L LCN8 SUCLG2 RNF149 MED15 PGPEP1L SCRIB FGFBP2 RGPD8 AP1G1 FIGNL1 NUDT6 CYBRD1 SELENON XYLT2 AGA PPCDC SLC25A27 PCBD1 PEX5 WFDC3 PFKL CTNNA3 TNFSF13 KCNJ3 GPD1L SUMF1 APOBEC3D DRAM2 ICOSLG ASB14 GNB3 CNMD RBP3 NCF1 SMIM19 NHSL1 ARHGEF25 WARS2 PIF1 CCDC169 FAM167A BIN1 TMEM176A SEPTIN11 NPM3 NTPCR IPO8 ZNF534 C12orf60 COX6B2 THEM4 CASP5 SLC27A6 EIF2B2 SH3BP5 CFD DACH1 PALD1 DNAH6 ANXA3 CRYZ RBM44 ACAD10 GOLGA6L9 SNRPE BMERB1 TOR3A MUC7 ZNF100 OR7D2 AP1M1 SPMIP6 SLC5A4 MRPL19 BKGD SERF1A PIP4K2C METTL27 FREM2 TRIB3 PINLYP ARTN TMEM168 MRPS9 SALL3 UBXN2B ACAT1 SPSB2 ZNF124 XRCC2 CZIB ZNF20 WDR12 UPK3A IFT52 LRRC46 MT1G NQO2 ZG16B NKX6-1 PRRC2B NDUFAF4 CCDC167 IFIT5 GMCL1 ZNF467 WDSUB1 NBPF9 CYP24A1 POLR2M FUT8 DYNC2I1 ZNF37A KNOP1 CCDC170 DDB2 TGOLN2 L3HYPDH TUFM AGAP6 EIF2AK1 SRA1 OR13A1 PAAF1 CYP2C8 STBD1 SKIC3 MICB TMIGD2 HYKK TLR9 ZNF530 SNUPN OIP5 TREX1 ARHGEF5 LEFTY1 ADA2 ZNG1A RIOK2 SAMD9L ANAPC1 TSPAN8 CELSR3 DHRS4 AS3MT NOL9 CRIPTO IKZF4 ZNF254 NEU3 UBXN6 EIF2A MEIOB LRRCC1 RAB6D NEO1 RANBP6 KIF17 HLA-C ERAP2 POMGNT2 TSPAN11 ZNF174 POPDC2 LRRIQ3 NEIL2 SEC23B SP110 TTI1 ZNF175 MRPL10 SPATA20 C19orf53 C4orf33 CFTR SLC4A8 CCDC142 PYROXD2 GTF2H2 ROPN1B CLUL1 LIN54 ST3GAL4 COMMD10 GSTM3 SLC34A2 CYP4V2 SLC22A3 ATIC PTGR2 SLC25A24 FLCN DNPEP PEX13 PLAUR ZSWIM7 CDC26 CDK19 CRHR2 GBP3 C7orf25 SAXO2 ZNF83 SELENOV ENKUR GAR1 ZNF845 MORN4 CMTR2 RNF208 EIF4E3 MRNIP RDM1 DDX25 NSUN2 ZNF320 ZNF506 CD46 DNA2 NPFF SYNM ZNF404 ZC2HC1C AGL PRSS33 TNFRSF10C UPK3B DTX3 EFEMP1 SETDB2 CD86 ELP6 UVSSA SFTPD TUBGCP2 MALRD1 CCDC32 MS4A14 HMSD CHAF1A CDK3 NTN5 SURF4 CCZ1B UPB1 MOCOS SLC22A9 RIOK1 FOXD4 STX4 TRAP1 TEN1 TMEM235 KLRC1 CD164L2 PHTF2 SYNC LIMD1 SNX32 TPSD1 FBXO7 FAM89A LENG9 MFN1 C20orf202 SIRT6 SERPINF2 MAN1C1 VWA3B INPP1 EPHX2 PPP2R1B MRPL21 TAX1BP3 NRG4 ERO1B SRCAP LDAH PIWIL2 OSGIN2 DSCC1 PPA2 GSTZ1 BTN2A2 ANKS1A MCM4 L3MBTL2 OSBPL11 ZSCAN31 UBE2I ZNF585A PLA2G5 G3BP2 NOS2 PAOX PILRB NIPSNAP2 CD209 TXNDC16 CFAP119 ATP10B SLC66A3 ELAC2 TAF3 LAMA5 APBB2 MRE11 ARL16 IFI27L1 SH3BP2 CALHM6 ATP6V0E2 GNLY TGFA EEF1AKMT3 MUC20 NDUFA10 POLR1D LRRC37B HMGCL ACTR1A TSFM RNASEH2C UQCC6 SULT1A1 ZSCAN9 KPNA1 TMCO6 TMC8 USP54 CYTH2 NPIPB3 COLEC11 LARS2 EFHB NUTM2A EID2 FAM111A DARS2 ANKRD36 PAQR8 PCGF3 ARHGAP19 MINDY3 MPHOSPH6 GSTO2 NEBL KIAA1614 AMPD3 CSF1 CHTF18 DDO SEPTIN12 HAUS4 RBP4 PLAC8 GLB1L3 WHR1 ARL17A ABCC5 ADPRM CRTAM CDC7 TRIM66 XPO7 LCN15 AFG2B HGS ZNF559 SMYD4 PCLAF TFPT CFAP263 NHP2 TPBGL ZNF304 ANAPC4 ATP5PO ACR MFSD6 CKB TTC3 HCST SAYSD1 MCOLN2 C1orf50 POLE4 MRM2 SPATA7 ICMT CLHC1 SHOC2 TAF1C RIIAD1 STARD10 COL21A1 TRIM4 TNNI3K ALDH6A1 FAM221A CYP26C1 KXD1 DDX11 BBLN ZNF607 VILL OSCP1 ZCWPW1 CIB2 ARHGAP1 GCDH ROGDI C9orf72 SLC39A11 GHITM H3C6 ZNF98 CBLC PNLDC1 RPS26 PPA1 ZRANB1 RAPGEF3 MTRF1L FPR1 DHRS4L2 POLM HLA-DRB1 MAPK14 UBA2 DNTTIP2 PHLDB3 CTNS HBS1L NT5C3B C19orf47 ZBTB32 MZF1 MRPL1 RIF1 LDHC TAPBPL LSG1 ZNF500 FTSJ3 APOBEC2 RFLNB NUTM2B TIMM23 RNF24 NDUFV3 MAPDA VPS9D1 ZNF365 ADHFE1 SLC25A39 CLOCK TSTD1 SLC44A3 OCIAD1 RANBP2 IQCN SERINC5 TRPV2 ABL2 GCSH KLHL7 GLDN BOLA2 FNIP2 CIPC LCOR FZD3 LRRC61 CASP7 TPSB2 NDUFAF6 SPNS3 PVRIG SLC35F5 FAHD1 SYCE1L NFRKB LURAP1L TEDC2 SCN11A NT5DC3 DFFB CEACAM19 PSORS1C1 POLR1A NIPSNAP3A PLD2 TMEM177 VAPB TYW1 ALDH4A1 RAD9A FAM3D CLRN3 GTF2H4 AEN CD83 INPP5E ITPRIPL1 CTU2 ITPA PLEKHM1 EMILIN1 ARHGAP22 ZNF93 BRMS1 LAYN IL33R TSGA10 PIN1 RMI2 CNKSR1 SP5 JARID2 LRRC39 A1BG NIT2 GOLGA8H RGS11 C1QTNF6 SLC51A BICDL2 NUP54 WNT3 LSM7 ACOT2 MCM3 PSMF1 FAM178B STON1 EFCAB11 METTL18 LCA5L ZYG11B TSPEAR SOHLH2 CR1 TBP SCLY TRPM1 KNSTRN TBX6 FRA10AC1 PLCH1 BPHL DMTN ZNF358 SPATC1L COLGALT2 FAM86B2 PRPH2 ZNF415 BTBD1 GRK3 B3GNT2 ZNF771 PTRH1 ELMOD1 YTHDF2 RNF168 TRIOBP FKRP PRDM15 VAMP4 ADAMTS18 DPYSL5 CUZD1 TUBA8 EPM2AIP1 DNM1 NBPF26 NTAN1 GPR180 RCVRN TMEM220 RNPS1 METTL2B ACAD9 DHRS7 MARCHF2 SACK1H CORO7 RSU1 MANBA CHRAC1 CHPT1 ZNF880 TMEM179B PROB1 BNIP1 MALSU1 SNF8 ZNG1E MADD NKD2 CIB1 NUBP1 GRB2 NMRAL1 AVEN GYS2 C15orf40 COL16A1 PPIP5K1 BTN3A2 XPNPEP3 CCDC40 CREB3L3 NPIPA5 JAKMIP3 BHMT OPN1SW CDHR1 MCOLN3 EXOC3 ARHGAP15 EPS8L2 LEPROT NUP42 PCDHB11 PEX6 CANX C11orf58 SMN2 TBC1D3L COX7A2 CBS PSMD12 IGFBP2 EHD4 OR2W3 PNP CHRNB1 WSCD2 ADARB1 EFNB2 RHOD NGFR DNAI1 LMF1 LACC1 HTR1B BEND6 ITPRID2 SLC28A2 CLDN16 ACSF3 E2F7 PDCD5 PRRT2 VPS11 ZNF138 C1QBP ZC3H12D ETNK1 RPS27L DBNDD1 IDH3B KANSL1 CCDC200 FAM209B ALG8 RPUSD3 FCAR MAP1LC3B COA7 MINAR1 ACP6 RWDD2B CARD14 BAG6 XPO4 POU5F1 NKAIN4 WDR91 ATP5MC3 TSNARE1 ANKRD27 POLR1B ERMAP CLDN4 KCNT1 ATP6V1E2 HSDL2 EMC1 AMACR DEFA4 ADGRE2 GRM3 PDE1A SLC36A1 HBZ CCDC188 GALNS CD40 BLOC1S2 ACADS SSU72 CTNNAL1 HSD17B1 OCEL1 SMIM35 CORO6 SZT2 STX6 STK33 KLRC4 ZNF577 SNAP23 WASHC1 XRCC1 OR2L13 PREP TACC3 SCYL3 HDHD3 ADAMTS13 DIPK1C EVI5 SIGIRR ESPNL STYX AKAP19 SCNM1 ISCU BHMT2 HELZ CHFR NCKIPSD RPL36AL NUSAP1 SOAT1 TBC1D30 ITGAV CCDC122 ASPDH HSD17B6 TRAPPC6A RMDN1 YIPF4 GNG10 LDAF1 TBC1D3D PRKG1 CPT1B TAS2R5 MC1R GALNT6 TMC4 ZNF568 ZBED11 CEP131 ATP23 IGHMBP2 DEMA1 CBLN3 LRRC37A2 PRMT7 MTAP VCAM1 RAB5C HDAC10 SDR39U1 PPOX SPRTN ZNF177 DUS3L CHST14 PRODH WNT10B NELL1 PAH PRPSAP2 VPS53 OSGEP ELP3 QRSL1 RBM20 MCF2L ACO1 EMILIN3 TSC2 CABLES1 SPEF2 LRRFIP2 ZNF713 AMIGO1 TRMT11 WDR53 TRAPPC4 NOMO3 HS3ST2 HLA-DQA2 RNF7 POLR2J2 TMPRSS5 GTF2H5 GPAA1 GOSR1 KIF6 IQCJ-SCHIP1 ZBTB34 UTS2R GMPPB DRC12 MYL3 MAP3K21 CLEC1A SYCE1 ULK4 ORC4 GUF1 GARIN1B CARS2 BCR PPP1R18 COL5A1 METTL4 ACTR8 INVS ZNF738 MTMR10 SFRP1 LAMA2 ABCF3 DMBT1 STARD6 GTF2IRD2 IK RNF123 TXN2 MISP3 NBPF3 SURF6 PYROXD1 SNX6 RWDD3 LNPK ADAMTS19 RPL13 ALLC PEBP4 DHODH ATP5IF1 HYAL3 PROCA1 SLC67A1 TRAPPC5 PPP2R5C KLRC2 GSTT2B ZSCAN26 C1QTNF9 EFCAB13 PRRX1 NAPRT EBPL LSM12 ZDHHC6 TC2N MON1B TRIM45 FGGY ZNF471 GOLGA7 UFSP1 KCNG4 MIB1 MXD3 SLC7A9 HHIPL2 PNPLA7 HFM1 TEX101 AKTIP ACOT8 BORCS7 RIPK1 RAD51C TRMO SEC14L6 CCDC66 EMP2 ASB5 AP2A2 AMH ZNF529 SYVN1 PM20D1 GSDME COL28A1 RPS28 ABO ECE2 MARK1 PSMD13 NWD1 MTUS2 ARL6IP5 PPWD1 NUDT5 RNF43 PRDX1 CYSRT1 SRGAP2B ERAP1 ANKRD42 SMPD2 NDUFAF3 TMEM238L RNASE4 DDHD2 NOS1 CAPN7 IKBIP ABCA6 GALNT7 NCLN POLI ZNF470 CERS5 SLC49A3 SNTG2 TES ARSA PROKR1 HSD17B4 SLC27A5 RPL28 TAS2R4 ZNF91 DDR2 SMAD9 RAF1 SLC13A3 HTATIP2 ENOSF1 PARD6B SMIM10L1 OTUD3 SRD5A1 ZNF189 TP73 GREB1 SOCS5 PRORP PABPC1L ALDH3B1 PSPH SEMA3E EARS2 STMP1 ZNF681 ILRUN SHPK TBL2 PSMC5 ARHGEF19 DDX59 PIAS2 PEBP1 RMND1 COPE RP9 YIPF7 GLT8D1 CLTCL1 WDR18 HP MCAT CHLSN EIF5A DDX55 CCDC15 GOLGA8N FGF11 MLST8 PLCD4 WDR25 ACKR2 PPIC GFRA1 REN TEAD2 ZNF774 PDXDC1 HADHB EMX2 ISYNA1 FAHD2B CISH PCDHA13 HSD17B13 IFI27L2 TESMIN MSRB3 NINJ1 CDHR3 GATD3 MRI1 MFSD11 ZNF443 AKR1C2 ZNF391

Column: mmc2.xlsx-Brain_Substantia_nigra-gene; mmc3.xlsx-Brain_Substantia_nigra-gene
Genes (2107): PCDH20 WFDC3 ACP6 IL18R1 CAPN9 CCDC191 GABRA2 HAPLN3 TCEA3 CAMLG LAT MRM3 TMEM143 ZNF483 GOLGA6L10 ZNF33B GAB1 POLR2C ZNF320 MICA EBPL DSTYK UPK3B CEP192 TEN1 WDR6 PPP6R2 LAMTOR3 PTPRH GGT5 TEX14 ATP23 STAG3 SLC26A11 TAMM41 SLC35E1 SPATA22 CCDC74A SAMD11 HLA-DQB2 PYROXD2 OTUD3 TAPBPL ZNF680 CCDC77 TNNI3K DPM2 SIRPB1 AMH SKOR1 RCBTB2 XRCC4 LYRM9 TMEM176A LYRM4 EEF1D HSPA12B CPLANE2 PEPD CHRNA5 NAT16 LTBR DDX11 RPGRIP1L REEP5 EARS2 CHAF1A TNFRSF10C POMZP3 RFC4 OCIAD2 PCDHB11 EXOSC5 PPM1D NLRP2 LIAT1 PPP1R15B GRK1 ISL2 RWDD3 COA6 SKIC3 PIGN NAALAD2 DNA2 TIAL1 EPX PYCR1 CCDC90B CCDC167 CDO1 RRAGD AFG1L NPIPB2 GFUS CLC WASHC2C ATIC B4GALT4 MXRA7 DDIT4L VPS53 WHRN ALDH3A2 PPME1 SEPTIN10 GNAZ MTRR NRG3 SHISA2 EI24 RRP7A SERPINF2 PSD4 DHRS9 ZNF77 COX7A2L RABL2B C1orf50 SLC27A1 KCNQ3 LOXL1 ERV3-1 TRMT10B ATG2B TC2N DLL4 SLC25A51 RGR KRT83 RHBDL3 DPP6 NFS1 COPA HLA-DRB5 MAP3K7CL MPHOSPH6 CFAP92 LAPTM4B PHACTR2 TMEM216 MFGE8 TSC2 UBE2D4 KBTBD12 NME2 ISM1 LRRIQ3 ACCS AGAP9 CTTNBP2NL PCDH17 CCDC66 KLRC3 ATP6V0E2 SEPTIN5 ALDH1L2 SH3YL1 PPP1R7 CSNK1G2 ADORA2B LDAH SNX25 RRP12 NUSAP1 ALKBH3 TMEM209 ABLIM3 PLPPR2 XRCC2 MTUS1 ABLIM2 KRT81 DRC4 NIM1K IVL ZNF589 ABCA3 CDIP1 FNIP2 GSTT2B SPATA4 B4GALT6 ZNF623 AKT1 CRAT INPP4B ME1 PRKAR2A RCCD1 EMC2 IL21R CFAP300 MGAM NLRC3 ENPP1 ANKRD49 LIMS1 UGT2B17 MCM8 FAM131C ZIC4 PRPSAP1 CDC25B PDE8B WNT8B MCM4 ZNF605 APOB ZCWPW1 TMEM254 HLA-DOB FKBP5 PNPO FIGNL1 CDH20 TNPO2 CAMK2N1 RIOK1 UROS SKA2 PRPF4 CLIC6 MXD3 CASTOR1 SPSB2 CCL18 STMN4 CACTIN ARSA NRBF2 JARID2 NUDT9 WAC FABP1 HABP4 INTS8 ZNG1E CHMP4B MDN1 SFTPC PPIF ZNF107 SYT5 MSH2 ESPL1 KLRC1 ENPP5 CCNB1IP1 FLACC1 CAPRIN2 CDC42SE2 NCKIPSD SVBP MRS2 FBF1 RPP14 TSC1 ABCC6 PSORS1C1 RHOA FBXL5 CHST9 PACC1 PINK1 AQP5 LDLRAP1 ALDH16A1 COL16A1 MED26 MRPL10 HLTF RPS12 FAM89A HAX1 ZNF138 C11orf68 S100A13 TP53I3 CD59 LARS2 ZNF266 STRC CKAP2 MFSD12 TYSND1 BRD2 EFHB APOBEC3G HEMK2 CLUL1 METRNL SMC2 VNN2 ABHD12B TRPV3 ANGEL2 MED27 RIDA HEATR3 SFTA2 BAIAP2L2 SMIM35 CRIPTO CHRM5 RPS11 COG6 ZNF577 ZAP70 CLASRP CYP4V2 SPATA20 ZNF506 ZNF559 BCL2L2-PABPN1 UBE2E2 TDRD12 TSPAN14 ZNF525 ANKRD36C HDAC10 BARD1 ATP6V1E2 AMMECR1L SFTPD COX15 C19orf84 LACTB ZC3HAV1L MMP24OS TAF3 LARS1 CPB1 CP NEMF CBL RPA2 CCDC170 CPSF1 POPDC1 STMP1 MYH1 PIGBOS1 DNASE2 SCPEP1 RPS23 GSTA1 CABCOCO1 ABLIM1 LY6G6D NTM TMEM126B GEMIN7 OTOS CHL1 FAM177A1 SRA1 GBP3 ANKFY1 PPIP5K1 PVR ZNF595 SCUBE2 LPIN3 EPB41L4A WNT3 PDCD1LG2 HSDL1 MFF CEP89 SLC18A1 PICK1 RFX8 UPF3A EMC1 POLD3 PMS2 GSTZ1 STK31 MRPL14 H3C6 OR2L13 STXBP6 NAPRT TLCD3A TPTE2 TRIAP1 ZNF626 TRPV2 NKX6-2 TRAPPC4 POLR1D RAB29 PISD VWA8 PYGB CRHR1 VILL FLT4 VAMP3 MLST8 COLEC11 CPNE1 CYTH2 TXNDC17 NLGN1 CDK2AP1 KCNJ1 TAFA1 FOXP4 PLXNA2 IQGAP1 MOBP HEXD TRIM63 DMC1 EME1 SPATA7 GTF2H2 SURF1 EXOSC6 FAM229B AHI1 MRPL18 PPWD1 MTG1 PPM1M LIMD1 LRRC23 TIMM50 LTF MRI1 XPC ANKMY1 RFNG ATOSA LAYN UNC79 ZNF26 ANKRD9 SCN7A CENPE SLURP2 MAN2B2 MRPL43 CCDC59 JPT1 AMDHD1 FBLN1 FTCDNL1 DBF4B TIMM13 ZNF462 ZNF570 CLXN FAHD1 PGBD1 ROPN1B CA12 SEPTIN12 GGPS1 GAA NOTUM MAPK6 MED12L PEX11A THAP8 CAPN8 FMO2 UCN TTC4 USF2 B4GALNT1 NPY2R PGPEP1 PWP2 GSKIP ATP5F1A RAB3IL1 SURF6 AK9 TCF19 DSE NXNL2 ZNF443 TMEM181 IQUB TIMM10 FAAH ZNF786 L3HYPDH SELENOO DDX51 SMDT1 SNX16 TBC1D3D SLC23A3 ZNF195 SF3A3 EXOC2 SNF8 PYCR2 ADAD2 EXOC3 CLCF1 DYNC1LI2 DDX50 KYNU NMBR LHPP CCDC127 CNIH1 ECPAS COL18A1 ZNF334 CYP4A22 TSPAN15 UPP2 ZSCAN26 HSBP1L1 TMEM183A METTL2B STYX ARFIP1 PCDHGA6 CSRP2 NPIPB9 KLRB1 MS4A14 SP6 FOXD4L1 OGFOD3 KHDC1L DLK2 NT5C2 ITPA HAUS4 FAM221A PURG ADGRE5 GAL3ST2 ECHDC3 CA14 RALGPS2 AGAP6 PCGF3 ADAMTS13 ART5 SWT1 TTLL4 DMTN SEC14L6 LDHC CFAP251 ERO1B NUP85 FREM1 ERMAP SLC51A GNLY TRAF3 MILR1 COA7 NUDT2 CWC25 SNRPD1 ASB5 ELAC2 SLC2A8 PKDREJ MSS51 CDRT4 ACOT2 SLC5A11 RSAD1 ZSCAN23 OCEL1 KPNA6 AGMO SPIN1 MUL1 FBXO7 MSANTD2 ARF3 GOLGA8H USP6 UFSP2 ALG8 OPA1 TPSB2 TOM1L1 HLCS ZNF670 ZNF83 UROD LARP7 SNX31 BCL2L13 TMC4 FKBP8 SFXN3 ULK4 HFM1 CARHSP1 PLA2G12A SRD5A3 GOSR2 NBR1 LPIN1 SCLY EEF1AKMT2 CROCC C12orf43 CSNK1G3 ARMC1 C8orf82 YPEL5 APTX PSD3 RPS26 TSFM ASPHD1 RPF2 ANXA11 FASTKD4 NBPF10 DRAM2 SH3BGR KLK6 FGF9 SP110 ST7L PRMT7 LRRN1 NWD1 WASHC4 COX14 TTC38 NOSTRIN PEX5L PRPH2 SIGLEC11 SUGT1 LY75 MAU2 NME1 NKD2 ADAM8 EXOG TRAF1 NR1H3 INPP5B CARM1 NBPF14 ZNF304 NIPAL3 TMEM45B C4orf33 TPSD1 TXLNB CDCA8 L3MBTL4 FOXRED2 ZNF100 SAP25 CLBA1 STRIT1 BICC1 BTN3A2 ZNF530 CRABP1 IER3 VPS11 NAP1L4 HPGDS ZNF432 SIGLEC10 MGAT4C ZNF500 NBPF1 COX11 NSUN3 PYROXD1 SPATC1L TIMM23B JAKMIP3 PTGR2 GUCA1B NDUFV3 TAS2R4 NDNF MESD MIB1 TRIM46 NKAIN1 ENGASE NPHP4 AKNA POLR2J2 QRSL1 ATAD3C CNKSR1 HIBCH OSGEP PSMB5 ZNF737 IGHMBP2 C19orf12 SIRT3 ROPN1L MAN2C1 NUP42 SLC5A8 SNAP29 MIA3 IGFBP3 ITPRID1 NDE1 FGL2 NGFR MBLAC1 DNAH9 STX18 TNFRSF4 AMPD3 SETD9 THNSL2 FTCD MRE11 MRPL12 SPATA3 SMTNL1 EFCAB13 PROS1 CENPP TMEM215 LRPPRC WDR54 ADHFE1 HLA-B GMPPB BOLA2 WDR41 MYLK2 FRA10AC1 CDC7 CLDN12 MORN4 NUP62 NQO2 MFSD6 APIP ACO1 RRM1 ERICH2 SLC35E3 HYLS1 COL28A1 NEK1 ATOH8 APOL4 TRIB3 UQCC6 TCP11 CA5A SPTBN1 CCDC93 ZNF718 CFHR1 SAXO2 COMMD10 SH3BP2 RAB5C PKP3 CDC42EP4 GRID2 WWOX SIGIRR SERINC5 CASP7 TDRD6 UROC1 BORCS8 EPCAM SLA RUNX3 PCDHB13 ACTR8 CHD5 SMIM22 PRPSAP2 ODF2L STAG1 MGST2 EXTL3 RCAN3 FOXN2 FASTKD1 EIF2A TPI1 CPNE3 PASK COX4I1 PLSCR4 GAK IL10RB NMRAL1 MORN5 SGCA LCMT2 ZNF607 PGGHG LRRC46 CWC22 TTC14 GTF2A1L STEAP1B TMEM63A LINGO1 TTC12 ANXA13 RPRD1A LNPEP ETV7 C2orf68 TRAPPC12 PGPEP1L COA8 PILRB CLHC1 SIL1 GPR108 ZNF257 ZNF528 NELFB GUF1 INCA1 SNTG2 JCHAIN PPIL3 TMEM14B ASNSD1 SLC9A3 CEP95 ALG3 BTBD1 ROGDI MYOZ3 POLR1B E2F1 CXCR1 TNFSF12 NKAIN2 RNASEH2B RAB27A LRRFIP2 DENND2A COLGALT2 TBX6 FZR1 NOAZFP PGM2 RMDN1 ECRG4 GNA14 ETAA1 IQCJ-SCHIP1 ASTE1 ZNF141 MAEL ZNF391 CYP4F3 MGMT CSTF2T KLKB1 P2RX7 RMI2 CYP2A7 KYAT3 SLC35G1 ZCCHC10 CIB2 ENO3 PROM1 GSTM3 HEBP2 GPR20 SCRG1 ADAMTSL2 LYRM2 RTBDN RUVBL2 YWHAH HHATL PI16 ARHGEF5 HTATIP2 CENPQ ORMDL1 ZSCAN31 ASRGL1 ZFP69 TBC1D4 POLR1A IFT74 LRRC40 COMTD1 MMP10 RAB15 FAM228A SMAD4 PIF1 NSUN6 MDC1 NUTM2B IL33R MRPS9 HLA-A CTSH ACSM5 BMF TADA1 FBXO46 CD151 GALK2 NELFCD MDK PNMA8A PCNX1 SPMIP7 PM20D1 SEMA3E CPSF4L ENTPD5 HNRNPA1L2 NUDT13 CDK5RAP3 DCDC1 AKR1C1 ERAP2 CHST10 CRYZ GJA1 AP2M1 ATP5MC2 ABCA6 RRP8 TSNARE1 NAXE SMOC2 C20orf203 RNF182 AS3MT SRRM4 CPVL SEPTIN2 CMTR2 STARD10 CHGA THY1 MARCO RESP18 ZNF197 LOC730098 UVSSA NSA2 CNPPD1 SLC33A1 TUBB2A ETFDH ALG12 ERI2 NPIPA5 ITGA4 GTF2IRD2 ZNF738 RPL9 MYRFL TRIM66 APMAP TDRD9 TXNDC16 KIF25 MYO7A CLEC4E ZFR2 HLA-DPB1 DEMA1 PBLD CRIPT MTRF1L NBPF9 RAD51 NDUFAF5 MCF2L XRCC1 RAB6C AADAT DDX6 UNG ARL16 HLA-DQA2 WDR49 ASAH2 DUOXA1 SNORC METTL18 NTAQ1 RIC8A PDCD5 ADA2 NUPR2 SYNPO ZNF19 PWWP3A C4B GPR132 ZDHHC14 CD46 MOCOS NUDT14 ANXA5 MCUR1 SKI MCFD2 UTP14C CLEC18A TTC19 NCOA1 IFT38 RHOH ZFP1 MSH4 PDE1A KDELR3 MSX2 TNS3 UPK3BL1 SAAL1 TREX1 PVRIG SLC25A26 MICALL2 DLD SETDB2 DNM3 DNAJB14 CRYGB ATPAF2 GEN1 CDV3 BGLAP ADRA1A ZNF519 SUMF1 ERCC2 SPRED2 MOB3B BACE2 THOC3 NTPCR ABCF1 FAM8A1 ACTR1A AKIRIN2 ZNF189 CALHM6 MARCHF2 PNPLA7 BTN2A2 SLC22A5 FLYWCH1 GCDH HIGD1A ZNF880 TMCO4 HLA-DQA1 ERCC6 TXNL4B EIF3F JMJD7 AMT TPM2 ZNF534 BMP7 SERF1A KNOP1 GSTM2 RPL36AL NAAA ADAMTS18 ZSWIM7 DCST2 FOXRED1 GLRX5 ZKSCAN8 HBEGF CXCL3 PNLDC1 ATP6V1E1 NBPF3 VRK2 CEP170B SEMA3F HNRNPH1 RHD LMOD1 MPPE1 GINM1 GOLGA6L4 KCNK1 ABHD12 BNIP1 PRMT1 CEACAM21 PROCA1 ODAPH HACD2 CTSZ C19orf44 TSGA10 DDHD1 TOMM22 ARFGAP3 XKR9 PLEKHB1 FAM107A NKAIN4 DECR2 IFT88 SLC4A1AP TIPIN TPMT CLEC19A ZNF600 TSPAN11 CNOT8 TRIM69 SIAH3 ZNF106 CERS5 C17orf114 CHCHD2 S100A1 ZNF544 ZNF324 GTF2H1 NODAL HDAC2 CAT DNAI2 FARSB DNAJB5 PER1 SLC39A1 RAB36 ARL3 CCDC80 DNAI3 ACSF3 KRTAP5-9 RXYLT1 C15orf40 C12orf60 MUC21 TYW1 UTP4 COL6A1 CIAO2B MAVS RSRC2 GALNT7 KRR1 NBEAL1 MUC6 VSX1 SLC25A16 ARF4 PRELID3B PRR4 SERF1B UBE2S C22orf39 EMP2 DSCC1 YBEY LTA4H U2AF2 CPT1B PARP10 ATG10 MRPS33 NPRL3 HSD17B1 RHPN2 VPS28 STRADA ZC3H3 LRMDA LDHAL6A FAM171A2 SCIMP ADAMTS7 PLEK BLOC1S2 NDUFAF1 WARS2 SULT1C2 GREM1 SLC35D3 DDX25 CLCA2 KLHL36 WASHC1 SMYD4 CIAO3 CEP164 SELENOM OXLD1 ANKH CCZ1 SENP2 MTBP HSD17B7 POP5 CLDN15 NME4 NAGK S100A10 LRRC61 PLA2G5 TMEM161A SNX19 STON1-GTF2A1L LRRC47 VPS36 HEBP1 CD82 RPS24 CHST13 TRMO FAM170A AK8 YPEL2 MRPL20 SCRN2 BEND6 RAD51C TBC1D2 SPG21 METTL27 LCA5L RPS18 PHACTR1 FSD1 KCMF1 TRIM35 CCDC74B CTSF RPS28 GGCT CDAN1 SHISA4 H1-7 GNG10 NFATC3 CHRNE PRKD3 SLC17A9 FBN2 TMEM220 HEATR5B OXGR1 SEC16B TMEM141 POLM IRAK1BP1 PPIE RNF39 ZNF609 BPI PLAC8 PNMA8C FPGS C1orf174 ARSI MTPAP ZNF852 RPP21 FMN2 HYAL3 CCNI SGIP1 ZNF302 WFIKKN1 CLCNKB MIS12 ARVCF AUNIP ZNF561 PEX6 NUDT19 SIGLEC14 ARHGEF39 MBLAC2 SERAC1 RAPGEF3 DUOX1 DUSP14 TMEM98 ADAMTS4 EIPR1 CHN1 PPP2R2C FRAT2 CREBL2 GATD3 CPSF2 HSD17B14 KRABD3 ZNF717 EIF3C IL20RB IQCB1 KLRC4 ANKRD36 SLC1A7 AP1G2 SIAH2 UNC119B KRI1 HEATR6 SRR NPHP3 RMDN3 POM121C GNMT NDUFA12 H6PD ODF2 TRIM38 GCSH TXNDC15 TDRD5 THBS3 FOS SCAP DNAAF10 SERHL2 TUBA1C KCTD3 TCFL5 TRIT1 COPE CCDC190 MARCKS GRHPR SLC27A6 CMC2 BDH2 SAR1A DHRS1 ANKRD65 FAM151A EBLN2 ZP3 TRNP1 TMA7 CNDP2 NUTM2E KPNA1 PIM1 NSUN2 TBC1D3L CCZ1B TEKT3 DNLZ ARHGAP24 WNT6 GSTO2 TYW1B LTBP3 CCS SFMBT1 TRAP1 KANSL2 TCP1 COQ10B COX6A2 PARP9 ODAD4 CENPV LEPROT AMIGO1 TECTA SLC35E2B PEX5 INTS1 TIMP4 IKBIP ZNF467 RPAP1 GAS1 TECTB ANO5 LRWD1 STPG1 MYRIP FZD3 EFL1 GOLGA6L9 KBTBD8 TRAPPC3 CBX6 WNT7A C3orf70 ZDHHC24 CNTNAP3B RHCE CBLN3 PCDHB8 SYT16 ECE2 AP2B1 FFAR1 GNE TOMM7 RPUSD3 ZFAND1 ARL17B VAPB CLYBL CCDC82 HOGA1 HSD17B12 DDX55 SH2D7 EHF NIPSNAP3A HEATR4 D2HGDH CDC20 C9orf153 SLC25A39 ASL HEMK1 MAP6D1 CCDC32 CCL2 KNSTRN TRPT1 CPM LRP1B SLC31A1 RABEP1 GRIN2A PIWIL2 WDR18 AKAP3 ANAPC13 LY6K AKAP8L KLC2 TTF2 DNAH5 CCDC61 CEP85 DPYSL5 TCTN2 SLC30A9 SERP1 ANGPTL7 FGGY IFT81 RAP1B TACC3 SLC25A34 GSTM1 CGGBP1 PRTG TMEM129 KCNJ9 CIRSR PRAME MRPL34 SGSM3 POLI ZNF273 RPS9 CREM MRPL19 NOS2 CDK10 KCND3 CEP72 MRM2 ATF6B CEACAM19 LIF IGFBP2 FBXO36 TBX19 DOC2B NSUN7 ACOT1 GNB4 PTGES2 ACAD8 ZNF428 RPH3AL EBNA1BP2 BRD1 TMEM269 CDS2 FCGR1A CHCHD4 EEF1AKMT3 ZNF625 CACNG6 PPP2R5C LRGUK ZNF286A PROM2 ARHGAP28 FLNC KDM1B DISP2 NCAPD2 TACC2 UCK1 CES1 SIDT1 QPRT MAF1 MUC20 DCP1A C19orf33 BHLHE40 HAGH CFAP97D2 HLA-C DNAH7 SNX32 PCDHB7 FAM209B GPC2 GPR62 AGTRAP PHF24 DRC3 CREBBP P2RX4 MAPK12 LBH IRS1 THG1L SYCE3 ZNF322 WIPF1 CHPT1 IQCN NDUFA6 ITIH4 OLFM2 SLC25A27 CCDC86 RAB11A MAK16 DDO ETNK2 LSM7 GPR180 ZNF681 CRB1 ELP3 DHFR MMS19 PPP1R14B PEMT LRRC37A2 ZNF660 PIP5K1A USP47 AIF1L ELF1 H3-3A TRIM65 GPRC5D RNF144B TMX1 KANK2 CBLN1 AURKC WNT2 LGR6 DHRS4L2 ATP2B1 SGCZ SUPT4H1 PPM1K IGFL2 MMP23B EIF4E3 USP31 C1GALT1 HLA-G PSRC1 HPR PARP2 BAIAP3 COL5A1 NCMAP AKIP1 NCOA7 GOLGA8N DNAJC15 FAM47E GARRE1 ANKRD30BL SH3BP5L IGSF5 SPTBN5 HERC3 ELOVL7 WHR1 SLC7A9 ORC1 VEGFA LYPD6 OR2A7 SEC22C THUMPD3 ST13 CALR FN3KRP RGPD8 FLT3 PRMT6 PDE2A ITGB6 ARNT2 SERINC2 ZSCAN18 DEF8 CH25H XPO4 CD2 EPHX2 FAM153A NRG4 PIP LACC1 CEBPZOS ZNF160 MITF KCNJ14 SLITRK3 ZNF181 MOV10L1 FCGBP GET1 PWWP2B ADCY1 NARS2 SLC26A8 ETV5 TMPRSS5 SFI1 TNFRSF11A TOR3A CCNL2 IL17RA SLC39A6 GSTM5 PRSS22 ERICH5 PIGB LRRC37A TRIO RAD9A CNNM3 PJVK TMEM255B ERAP1 YEATS4 GPIHBP1 STAP2 ZNF470 WASF3 RPRD2 IRAG1 DUS2 EP300 GSTP1 RDH12 LLGL1 KRTCAP2 DNAAF5 RASSF9 NOMO3 HAAO RNF170 AHRR FAAP24 TVP23B TSPAN32 SORCS2 ZNG1B AKR7A3 BORCS7 RPL19 GNB3 NDUFAF4 KCTD7 B3GAT3 FAM110D PPFIA2 TUT4 TICRR NDUFS2 TTLL1 USP14 SH3PXD2B TRPM1 RSRC1 SLC13A5 OLFM1 PTPN18 IPO8 AATF RIIAD1 NAGA TUBG2 GFM1 SLAMF8 PRKAA2 TMEM68 PRMT2 BKGD TRIOBP SH3RF1 EPHB1 SEC23B TSLP UBAP1 CERS1 RNF224 POLR2M SRGAP2 CSGALNACT2 GLIPR1L2 IL7R VEZT PCDHAC2 SLC68A1 CDKL1 TAF1C MECR B3GALT1 CYP2D6 RIT2 WDR91 CDH1 SLC25A15 PEBP4 ARHGDIB NBPF26 ATF6 DRICH1 PHF2 C4orf50 CCDC174 CROT PROSER3 ARL6IP5 MAPDA HMBS ZNF770 WDR33 KCNJ16 ASAH2B WIPF2 SLC19A3 PCDHA1 BLVRA ZNF747 PCM1 GSDME KCNH4 CCDC188 GLTP VAMP2 CCDC102A PDZD8 ABHD17C COX5A SLF2 ARMC10 STARD3 SOHLH2 CLCNKA SPATA6 TCF25 PSPH RAB8B AMACR ZNF502 ZNF404 TMEM45A ZNF415 RRP15 SCG5 NT5C3B NLRP4 ABI3BP TRIM4 SULT1A2 MMAA PLEC C1QTNF6 SLC46A3 MRPS2 OTUD7A PDXDC1 KCNN4 ZNF471 LGSN TRMT61A MRPL58 STX6 JPH1 PILRA MMRN1 NDUFS1 ZSCAN21 ANGEL1 NPIPA1 MTMR2 PPM1N VPS35 AGA RPL37 EPN2 HPS1 ICMT LIG3 TARS3 ZNF175 FBLL1 LMAN2L PARP14 TMEM128 TLR10 TMT1A SLC38A11 ZNF124 RAG1 CORO7 ZNF143 PTPN13 COX19 IL32 CFAP43 TTC32 RRAGA MDH1B OR2W3 PSME4 TBXAS1 TMEM80 ZNF468 DR1 RBM6 NINL CGAS RPL12 PRCC ZNF514 KLB BPHL WNT5B ANKRD42 FAM3B DRC8 CNTNAP1 LY6G5C ALDH8A1 SPNS3 RCVRN EFEMP1 MGRN1 SFXN4 TMEM86B SUSD2 BICD2 CD63 LURAP1L FLVCR1 HTR1D SEC61A2 EFCAB11 FFAR3 NUP54 KIAA1328 TH CIROP ARHGEF35 ZNF347 ITGB3BP CD300A ARPP19 NDUFA10 PCYT1A RNF40 WDSUB1 FYB2 ZNF260 ARHGEF19 STYXL1 DDX59 TBCEL GREB1 VARS2 EMP1 INTS12 SRGAP2B TMEM8B SUSD1 KHDRBS3 CNGA1 LSP1 EAF2 TNS2 LSG1 MASTL SPIRE2 ZNG1A PIGZ HLA-DQB1 MADD ZNF442 TRMT61B GPX4 KDM3A AP3B2 CADM2 OXSR1 VWA5B2 KIF17 OMA1 CWF19L1 SMIM19 FAM227A RASGEF1B RGS14 PEX11G MZT2A IFITM3 FGFR4 NIT2 CENPM TVP23C PRORP C2CD3 MISP3 ZNF419 LGALS2 ENOSF1 ANO7 UBQLNL SPPL2B ZNF586 COMMD2 ZNF34 CENPX OSGIN2 NUTM2A AP4M1 NMRK1 POMGNT2 PCARE DNAH1 HBS1L TNFSF14 PRH1 MYOM2 STX19 CAPNS1 INAFM2 NOS1 GALNT6 ZGRF1 SLFN5 TNFAIP6 RWDD2B CCT6B SLC35G2 TSKU TESK2 NTN5 KCNMB1 LMF2 MTCH2 PANK4 ZNF749 DDX42 KCNK5 OR2L2 HES6 UPK1A CDK11B KLRC2 HLA-DRB1 DRD4 WDR97 SLC52A2 SPECC1 ICOSLG ZFYVE19 TOX4 PACRG TTC23 EPS15 UGT3A2 PSMG2 ATP2A2 ASB8 ULBP2 MED20 ISCA1 UBXN6 CYBRD1 TSR1 CSGALNACT1 ZNF232 ZNF493 CDK3 NEDD9 RND2 FKRP LNP1 ZNF429 MRPL21 FXYD6 ANKRD36B PSMC5 TRMT1 HSD17B13 GATC CYP26C1 ZNF17 TSPAN8 BTNL3 CBS ZNF485 OR7A5 MRPL46 SGK2 MFN1 AARS1 ITGB3 COX10 SH2D6 ZMAT2 KCTD21 RTTN CYP4F11 SNX27 TM2D3 LYSMD4 PACRGL BTN2A1 BCAP29 PEAK1 FTSJ3 MICB ALLC SHF AQP7 CANX MET CREBRF NAPG SST HSD17B11 SHPK SIRAL2 TFRC AFG2B RPL13 ZNF311 SYCE1L PSMD13 NAGS ZNF616 AGAP4 GOLGA7 CSMD2 ZNF292 R3HDM4 RBL2 XRRA1 LRRC9 OXER1 NUP188 POU5F1 GSDMA
